Paper: PMC3683625
Gene lists read by software from the paper's tables and supplementary files (Rummagene). Names were converted to human gene symbols, whatever the organism studied; row order is not kept.

Column: v1.xml-Table_1-DNAsensor
Genes (7): DDX60, DHX9, DHX36, AIM2, DDX41, TLR9, MRE11
